Paper: PMC11271498
Source: Rummagene, which extracts columns of genes from supplementary tables. Genes are given as human symbols even where the study used another organism, and not in the table's order.

Column: 41420_2024_2074_MOESM1_ESM.docx-1-Gene
Genes (22): CASK, CDH9, DPP6, FOXG1, FOXP2, GAD1, GAPDH, GLRA2, KCNJ12, KISS1R, KLF4, NNAT, ORAI1, OTX2, PAX7, PEG3, POU5F1, POU6F2, RET, SOX2, TCEAL5, ZNF736
